Paper: PMC13554000
Gene lists read by software from the paper's tables and supplementary files (Rummagene). Names were converted to human gene symbols, whatever the organism studied; row order is not kept.

Column: 12672_2026_5245_MOESM6_ESM.csv--Gene
Genes (319): TOP2B, IRF2BP2, HMGN3, CALD1, HDAC1, MAPRE1, HNRNPK, VIM, IKZF1, ZC3H4, TERF2, TP53, MKI67, GIGYF2, RPL22, PTMA, NONO, RPL24, RECQL, HCFC1, RPL5, DDX3X, ALYREF, PRDX1, ALDH1A1, SET, BZW2, CALML5, CWC15, UBE2M, FABP5, ZC3H18, EIF3J, SFPQ, CSRP2, TKT, WAS, H2BC13, CEBPZ, EIF4G2, LCP1, RPS27A, VARS1, RBM39, LEMD3, SRRM2, PPP1CC, CHERP, SH3GL1, CFDP1, RBM14, ENO1, HNRNPF, CBR1, H2BC18, RALYL, EEF2, EHMT2, ALDOA, H1-3, ZNFX1, PGK1, RPL14, DHRS7, KRT1, PDLIM1, HEXIM1, TPM4, PPIA, ENSA, LDHB, GATAD2B, DDX39B, CNN2, ADAR, HMGN2, TMPO, SRP14, H2BC26, SAFB, H3C1, PCBP2, ZRANB2, PABPC1, HNRNPD, HMGA1, MTA1, IARS2, H2BC21, RBM10, H2BC17, EP300, RBMX, CRABP2, MBD2, SMARCC1, HDAC2, G6PD, THUMPD1, NOC3L, TMA7, MTA2, S100A6, TSSC4, COPS4, H2AX, H4C1, FUBP1, JPT2, CALR, CDC5L, CDV3, GTF2F1, SIRT1, NOLC1, HNRNPL, ZNF207, TMSB4X, XPO5, IK, H2BC3, DFFA, DDX39A, CALM1, HNRNPH1, STMN1, HSPE1, CSRP1, BRD4, FKBP3, RANBP2, PRCC, DECR1, RPA1, ILF2, EDF1, ALDOB, NUDT21, H3C15, SUB1, ARPP19, NSUN2, PFN1, MSN, SATB1, HMGN4, PTBP1, ECHDC1, HSDL2, MYH13, HLTF, CCNA2, THOC2, SMARCC2, EIF4H, HNRNPA1, NCDN, EMG1, DDX5, HNRNPU, ILF3, PCNP, IFI16, HDAC3, CCT5, LRPPRC, JMJD1C, TPR, S100A11, FAM50A, NUCLEOLIN, PSME3IP1, ADNP, TRIR, PKM, WDR33, RACGAP1, PPP1R2B, RPS23, DDX17, CNN3, HNRNPM, RFC1, PRKDC, NOP2, PRPF6, PSMA7, RSL1D1, NPM1, H2BC5, SMC3, LAP3, ZNF280C, SARNP, SIRT2, SPR, NUP133, SMARCA5, RIMS1, SRRM1, HDGFL2, PHF6, H2AZ2, PHC3, TRIM28, LGALS1, PSMC1, HMGB1, DDX18, PPIL4, SF3B1, UPF1, RBM25, GATAD2A, DHX9, MBP, WIZ, RPL13, PES1, HDGF, H2AZ1, RCC2, HMGN1, YLPM1, NUCKS1, DDX42, RRP1B, MDC1, TCOF1, ZYX, CBX3, PPP1CB, DHX16, SOD1, PFKP, H2AJ, KIF2C, EEF1G, SUMO2, EAF1, PPM1G, ZMYM3, THRAP3, PAK2, BZW1, H2BC9, SSB, EIF3D, NEFL, MAGOH, ARGLU1, ARID3B, UBE2E1, CHD4, DDX46, SF3A1, PARP1, EIF4G1, MPHOSPH6, ACIN1, S100A4, LSP1, ARID3A, DDX41, H2BC12, KHSRP, KHDRBS1, KRT10, ACAT2, PABPN1, SNRPA1, U2AF2, H3-3A, WBP11, GAPDH, PCMT1, CD2BP2, PCBP1, FLYWCH2, RAN, NUP50, POLDIP3, PDAP1, MAP2K4, NUDT5, XRCC4, H1-2, C19orf53, H1-5, ZNF706, RB1, BTF3, NHLRC2, MAGOHB, AHNAK, SIRT3, BOLA2, H2BC14, JPT1, ALB, RBM17, CDYL, GTF2I, CACYBP, HNRNPC, PRAM1, RPS11, GFAP, EEF1A1, RFC4, RPL29, BCLAF1, ARID1A, U2SURP, DDX21, CBX5, H2BC15, MNDA, PFKM

Column: 12672_2026_5245_MOESM7_ESM.xlsx-Sheet1-Gene_Symbol
Genes (9): MBD2, TKT, RBM17, CSRP2, S100A4, TMSB4X, COPS4, SPR, DHRS7

Column: 12672_2026_5245_MOESM8_ESM.csv--Gene
Genes (325): FSTL3, NOS2, HOXD4, SPON2, SSC5D, CD14, ARHGAP4, DUOXA2, FABP4, C3, SPARCL1, OLFM4, COXFA4L2, GPX3, LGALS1, RARRES2, SYDE1, SEMA4C, HOXD10, H1-4, ZNF385A, UBTD1, LMOD1, TPM2, SGCA, COL18A1, IGFBP6, GREM1, ITGA11, SPHK1, SFRP4, CTHRC1, CBX6, FBLN2, TSPYL2, GRP, TGFB3, TIE1, NTM, EGFL7, NES, GAS1, CAVIN1, ASPN, L1CAM, PKN1, SERPINF1, EREG, ABCA3, BST2, TSPAN4, CERCAM, S100A4, CCN1, OLFML2B, ISLR, CALB2, SPP1, APOE, GGT5, H4C3, RAMP1, CALHM2, ACKR1, COL5A1, MFAP5, HTRA3, ITGA7, SLC4A3, DBN1, PSD, GFPT2, GYPC, MSRB3, ENG, GLIS2, OBSL1, HSPB8, RCN3, CCL21, MYL9, GPSM1, PKDCC, PCOLCE, FAM20C, BGN, CLIP3, FGFR1, CLDN5, COL6A1, KCNH2, TGFB1I1, HSPB1, RAB34, COMP, BCAM, HLA-DQA2, SERPING1, MEDAG, HOXD9, TNFSF12, SULT1B1, SPOCK1, FBLN5, MXRA8, FNDC1, MRC2, MARCO, DMKN, MFGE8, COL10A1, FOXS1, NNMT, CKMT2, PLIN4, PDGFRB, C1R, H2AC12, COL1A2, ADRA2C, CRYAB, COX7A1, CTSF, H1-5, SEZ6L2, FOLR2, COPZ2, TNS2, HSD17B14, TTPA, POSTN, LRRC19, APOD, THY1, PTGIS, CTSL, RBP2, C1S, PLN, DUOX2, MMP2, KCNMB1, TACR2, NPTXR, CACNA1H, FAM167B, FN1, FKBP10, IGFBP3, CFTR, P3H3, MMP14, CSRP2, CRIP2, RBPMS2, RAB3IL1, VASN, CD24, TNNT1, SLC22A17, VIP, CHRDL2, C7, VAMP5, CLU, BOC, ROR2, VSIG4, TCEAL3, SNCG, ELN, AOC3, LOXL1, CPLX1, PGM5, LAMA5, MGP, CEACAM7, NOTCH3, GREM2, ARHGEF17, SRPX, KRT20, COL3A1, LAMB2, CLEC11A, HSPA1A, MYH11, COL11A1, SLC43A3, CXCL2, PLPPR2, CASQ2, CST2, GJA4, PDLIM7, GPC1, ANXA6, DTX3, FHL1, SCG2, PODN, PALM, COL8A1, PRELP, AKAP12, HSPB7, CNTNAP1, PTMS, HEYL, SFRP2, RTL8B, TESC, NXN, SELENOM, MMP11, FSCN1, FBLN1, CAVIN2, INHBB, ACTA2, HHLA2, TPSAB1, CXCL3, TUBA1A, SEMA6B, COL6A2, SYNDIG1, MFAP4, TUBB6, HAND2, SHISA4, FLNC, TAGLN, CILP, DACT3, EHD2, MMRN2, CPXM2, AQP1, IGFBP5, AREG, PTPRU, THBS4, RAMP3, CPXM1, TMEM204, CCDC8, COL8A2, PPP1R14A, RGMA, SCARF2, BEX3, ACTG2, H4C4, COL16A1, CHPF, ANGPTL2, DPT, EMP3, CAVIN3, ADGRA2, CCDC80, MFAP2, ARL4C, GPR15LG, FLNA, FIBIN, DES, TGFB1, PIGR, EBF4, FDCSP, PDLIM4, MAOB, SULF1, FMOD, COL1A1, EFEMP2, CXCL1, PACSIN3, HOXC6, NXPE1, ITGA5, CD248, MRGPRF, EFEMP1, EPHB6, CCL19, TCEA2, FHL3, FXYD6, PHLDA3, THBS2, VWF, LRATD1, UCHL1, CNN1, AEBP1, TAFA5, TREM2, H2AC14, TNC, HTRA1, TPSB2, NLGN2, SLC24A3, C11orf96, PTPRD, NOX1, TIMP2, MMP9, DEPP1, EMILIN1, DPYSL3, H3C2, ITGBL1, CRABP2, CHRDL1, NDN, CLEC14A, LTBP4, LTBP3, MEGF6, TNS1
